Source: Rummagene, which extracts columns of genes from supplementary tables. Genes are given as human symbols even where the study used another organism, and not in the table's order.

Genes (354): ST13, FGD1, PPM1H, MFSD11, FKBP1A, IGFBP6, EARS2, PPP1R16A, TVP23A, SLIT1, RAB15, MINK1, CREBL2, PGRMC1, JPH3, N4BP1, TSC22D3, KLHL13, AR, TMEFF1, ASB12, BBC3, KRTAP5-9, KISS1R, ACVR1B, RPS6KA3, SLC25A22, DACT1, NECAB2, OCRL, KICS2, STRN4, INTS5, CNTNAP1, GNG10, CAMK2G, PIWIL4, SLC8A2, ACBD4, SLC35D4, CALM1, AMER1, CDH2, VPS33A, GRIK5, FAM110A, TMTC1, KCNJ11, SLC24A3, XPNPEP2, ZNF749, ZNF681, RHOV, TRIM3, MAPRE2, PCNT, PRSS8, WDR74, FXYD2, CACNG8, MOCS3, GNAO1, NDFIP2, PRDM4, TMEM245, SLC39A9, SCEL, PLPPR2, NALF1, TVP23B, RAB40C, SACK1G, SCN3B, LRRTM3, ANAPC7, XRRA1, CERK, LMTK3, AKAP10, PDE2A, C2CD5, TIGD7, STX17, HNRNPL, C16orf95, CBX6, BTRC, FERRY3, UNC45A, SUDS3, ZNF839, SPTB, SULT1A1, CENPN, ARG2, EIF2S3B, ZNF778, AAGAB, MAFG, ZNF878, KIF11, VRK1, PLAA, GIT2, TCF20, TDRD9, MMP17, RAB6A, PPP1R37, SOCS7, COCH, OTUD5, RABL6, C17orf107, CAPN1, FOXRED2, WDHD1, MTHFD1, TTI1, PRRT2, R3HDM4, AARS1, TLE6, ATP9A, CRTC1, TNFRSF13C, SIRAL2, SEH1L, RIC8A, ZG16B, GID8, SPIDR, RETREG3, RBM12, PGAM5, TMLHE, MPZL3, KCNC3, USP51, PRDM10, PITPNM3, SCRT2, TRAF3, ATP8A2, TMEM132C, CRIP2, PBX3, PCDH8, LRRC4B, LYPD5, MED26, YARS2, PDHA1, GID4, SPINDOC, DNM1L, BEGAIN, COL6A1, CCDC47, CLCN4, SLC39A6, TMEM63C, PTGR3, PLEKHA1, SBF1, ASAP1, SYT12, CENPV, CAPRIN1, EXOSC1, MINDY3, ZFYVE27, NRSN2, KIF23, NELL1, VPS39, RBFOX3, DENR, MCTS2, MAP3K14, PJA1, TRIM9, LIN7B, AP1B1, GAS6, ADRA2A, AARD, PVALEF, CCNDBP1, FUT1, SLC25A15, MARS1, MOV10L1, C17orf100, TP53BP1, FAM120A, RAB22A, KLHDC4, SEC61A2, SV2B, CALM3, KLHL9, PDE4A, PTGES3, ZC4H2, DLG3, RIT2, DPAGT1, NPIPA9, SCARB1, DNAAF2, INPP5A, CYP46A1, TMPRSS6, DAGLA, SHANK1, GPR179, UBQLN1, SCO1, HAS3, NEUROD2, RTN1, HAPLN4, MAP7D2, SENP8, ABRAXAS2, CMTM4, LRFN1, LYSMD2, GOT2, DISP2, CFAP119, ELK1, B3GNT4, RCN1, CEP76, SCARF2, BMERB1, C11orf68, PFKP, SRXN1, ZPR1, SLC16A2, PDZD7, PRKCB, FBXO3, GALR3, PHKB, GBF1, KBTBD7, SYNGR3, UTP23, ARVCF, UBR7, NMT2, BBIP1, VTI1A, NF1, SYAP1, FMNL1, GPR107, GRIN2D, HYLS1, BORCS8, KIF3B, SLC25A42, WFDC2, NEXMIF, RHOF, OXGR1, GNG13, SLC26A11, ZNF835, NDN, ZNF229, ZNF468, TBC1D8B, ZNF628, AKR1E2, DCAF4, TBCD, TAB3, DOLK, SMARCD1, YIPF2, PIP4P1, CDKN2D, CRYM, CDKL5, TBKBP1, ANKEF1, ZNF530, MMP21, CUX2, NPTXR, CCDC3, RASGRF1, ARPP19, PPFIA2, TMEM106C, GRIN3A, IPO4, ASPDH, NNAT, PHYHIP, UBE2G1, HSD11B1L, TRIB3, ASB16, GRINA, RTN3, GAREM1, USP10, ADPRHL1, CA7, CLCN7, HSD17B12, SAMD15, ZFP91, NARS2, CLDN6, TBCEL, UNC79, DRG1, CIPC, CPNE7, TUBGCP2, APMAP, GBA2, FAM216A, OSBP2, ALG12, UQCC1, RAD51D, RNF26, VAMP2, CACNG5, ZCCHC18, FSCN2, ZDHHC13, SHC3, MPPE1, PRPS2, PPP1R16B, ASXL3, LZTS3, CSTF2, COPS2, MPP2, RNF215, GPR12, SMARCA4, STX1B, C1QTNF4
Column: elife-70779-fig8-data2.xlsx-Raw_enrichment_results-Unnamed_298
Caption: of the adjusted p-value of each term. See also Figure 8—source data 1 and **Figure 8—source data 2**  Enrichment results of the genes in the consensus module (colored ‘turquoise’)

Genes (355): TMED3, ARFIP2, RBM12, BCL11B, PFAS, MYG1, CDKN1B, FBXL19, RTN4RL2, ABCB9, KCNG1, CCDC62, TMEM179, ULK1, RALGPS1, AMFR, ASB2, RHBDL1, RAD21, SIAE, UBE2Z, SPATA2L, LRRC4B, HEATR3, RABGGTA, AP3M1, ZNF219, TMEM38A, CHRNA4, GNAS, CHRM1, EML1, ABCC1, PJA1, OBI1, GALK2, ST8SIA2, NCS1, LEO1, CALML3, ZFP64, LRRC49, CKS2, CDH13, ZDHHC22, CAPRIN2, DCLRE1A, XPOT, SMC2, GH1, KIF5A, UBQLN2, PLPPR1, AR, LBHD1, KLHDC4, SFXN3, SLC33A2, TANGO2, AP2A2, XKR7, CCDC86, ALKBH5, PSMD12, CRHR1, CAPRIN1, MACROD2, ZSCAN29, ADAM12, YBX2, TRIM72, SSTR3, NAPB, GPHN, FANCA, GTSE1, TM6SF2, LIPC, MROH1, RMC1, CDH8, MAPRE2, MBTPS2, GLT1D1, TRMT2B, LSM12, GSE1, ANO5, MARK2, PRH1, SRRM4, SPATC1L, KLK7, SEPTIN6, CDON, TUBG1, ZNF304, UBFD1, DPY19L2, MAFG, MMS19, KREMEN2, SCRT2, ZNF653, LETMD1, KPTN, KBTBD6, SPNS2, PARP2, ZNF180, MOCOS, CA7, ELAVL3, TPBGL, TTC7B, SLC8A2, FAM110A, ACOT8, TENM4, PTER, NOTUM, KNSTRN, TEDC1, LANCL3, TIMM29, ZFYVE1, CAMTA2, PSD, ZDHHC15, CCDC106, DAAM1, ZNF630, VN1R1, ZFTA, ATP2A2, ABCC8, CBX8, AP1S2, CBX7, RAB15, TSGA10IP, SLC25A45, DACT3, KLHDC2, C20orf203, ZCCHC12, EXOC6, CALB2, SNURF, TTI1, DLGAP4, FXYD2, RSPO4, DNAJA1, PLCXD1, PITRM1, IL17RA, AHSA1, LRRC37B, RAP2A, NR4A1, NPAS1, RADX, P4HA3, OLFM4, ZNF726, MAPK8IP2, SACK1D, FHOD3, USP12, TECTA, OPTN, TMUB2, INO80C, PTPA, AFG3L2, ZNF287, ZBTB25, TRAF3, EIF4ENIF1, ATOH7, ZNF74, SLC32A1, PANX2, ZNF574, KLK10, RRP7A, CILP2, NEXMIF, UGCG, DHRS11, TMC2, PTCHD1, ARHGEF17, ZNF134, INSM2, RMI1, APLP2, CD82, KIAA0753, MBOAT7, LONP2, TCP11L1, RANGAP1, VTI1A, C2CD2L, ANKLE2, EIF3C, COL2A1, MYADM, CDIPT, FSCN2, RTL1, TIMM50, PGS1, TMEM25, BRAP, CCNDBP1, KBTBD7, SESN3, WDR44, SHOC2, USP2, THOC5, LBHD2, ARK2N, UTP14A, ZNF563, INPP5J, BECN1, CDC123, NGB, C19orf73, SUGP2, DHDH, TAFA5, DRG1, IRS2, RMI2, VPS18, SPIN2B, CDKN2A, CACNG5, KIF23, SULT2B1, YARS2, ZC4H2, BRI3BP, CDT1, FEN1, PLEKHD1, MSL1, MAP1A, OR2C1, HCCS, SOCS7, FBXO31, LRFN1, PDE2A, MCM4, NTHL1, PIWIL2, CPNE7, KCND1, MLLT1, KIAA0513, RDH11, MBTPS1, DDX24, PDZD9, UBE2I, MAP7D2, MAGED2, CHTF8, ZNF45, SFRP5, PYGB, POLR2E, SLC38A6, KRAS, QTGAL, HEXIM1, INVS, CSNK2A1, KITLG, GALR1, PRC1, ZNF668, GPN3, KNDC1, RAD51AP1, RBBP7, PRIM1, VWA8, AJM1, KLHL22, NALF2, DCUN1D2, PDHA1, DLK1, TXNDC16, MAP3K14, KLHL13, FAM171A1, RRAD, SLC35F4, CARM1, TMEM8B, GAREM1, CALY, ACSL4, ZNF169, GRK2, ANKRD54, SPHK2, FRRS1L, ZNF519, ZNF213, SUPT16H, SEPTIN3, WSCD2, EFR3A, SACK1G, BORCS8, ZMYM3, SLITRK5, CDKN2D, NELL1, B9D1, ZKSCAN2, ADPRM, CUX2, PIP4K2B, BCL7A, PKP2, MAPK8IP3, TLE5, PARP6, STK26, NPTX1, GARIN5A, UROS, DDRGK1, SIRT3, FRAT1, NKPD1, RNF6, VPS33A, FAM24B, USP22, PDHX, DPCD, EXT1, TMPRSS6, C15orf61
Column: elife-70779-fig8-data2.xlsx-Raw_enrichment_results-Unnamed_299
Caption: of the adjusted p-value of each term. See also Figure 8—source data 1 and **Figure 8—source data 2**  Enrichment results of the genes in the consensus module (colored ‘turquoise’)

Genes (356): THY1, DACH1, GPR137C, ATXN7L3, GNA11, MINDY3, GNAO1, ARK2C, RPS6KA5, SPRN, ACOT9, C1QL3, SART3, GABRA5, NIPSNAP1, BAIAP3, INSYN2A, SPIRE2, TRO, DBP, TCF20, TMUB2, SRXN1, PPP1R16B, EEF2K, DEGS2, BAAT, RTL1, PKNOX2, DEDD2, MEIOB, PISD, MAP2K4, PCNT, GSE1, FANCF, VPS33B, MGAT3, TSPAN18, CEP170B, OR13J1, MUC6, THAP10, RAB2B, DIRAS2, SLC9A5, CHP2, RPUSD4, PKMYT1, SPINDOC, NUDT4, KRABD5, PIP4K2C, HMCN2, NEURL4, ACACA, MIEF2, TIMM10B, ADRA2A, DENND5B, SACK1D, ZSWIM3, CYP26A1, TMEFF1, NAPA, ZNF671, NR2E3, FAM216A, PRR4, EIF2S3, FAM168A, SLC39A6, RTN3, UPF3B, NAB2, ZNF263, FBXO31, ZNF749, MAP2K5, AKAP11, N4BP1, CACNG8, PHOSPHO1, STX1B, MAP1LC3A, MAGEE2, B3GNT4, C11orf68, SYNGR1, EIF1AD, RPTOR, FJX1, PAK3, PHLPP2, SLC25A41, BICDL1, ELFN2, ANKRD42, FBXL15, DRG1, TMEM121B, YPEL4, LASP1NB, BAIAP2, FANCA, WDR24, SLC25A14, RMC1, HSP90AA1, DSN1, PKP2, KCNA1, TMEM74B, SYT3, ECSIT, AR, SHANK3, INCENP, PSMD13, FBXW5, IGLON5, PABPC1L2B, DYRK1B, CDK8, TTLL1, RALGAPA1, CHP1, ZP1, TIMP2, RIOX1, CYP46A1, TTC39C, CBFA2T3, BLOC1S3, GOLGA7B, PBX4, LASP1, CDKL5, GPN3, TBC1D8B, RBFA, SCN4B, SEZ6L2, SUPT16H, EIF5, PYDC1, FHOD3, CACNG4, SSTR3, MEIS3, NECAB2, ARHGEF17, PGRMC1, NOP56, RCOR2, SLC25A16, ACTN1, GNS, CDC50B, CES3, LRRC14, TLN2, EIF4ENIF1, NDFIP2, CBX4, NOS2, CTU2, ABCG4, CCDC62, ARHGEF7, TP53BP1, VCPKMT, PFKM, NRXN3, GP6, RGS9, AP5S1, SYNDIG1, ASXL3, KLK10, NUDT21, PPP4R4, TTC5, FGF8, JKAMP, ALKBH1, MTRF1, FAM174B, KLHL33, ZNF174, TBC1D22A, C19orf12, MAPK6, KAZALD1, PUS1, POU6F1, KLHL22, ERCC6L2, ZFP3, GRIPAP1, MPHOSPH8, SAMD12, CAMK1D, ZNF530, ASPDH, HEXIM2, SLC16A8, ANKRD13D, RAPGEFL1, ANKRD16, TTC9C, HECTD4, B9D1, ZCCHC12, NOTUM, ABCB9, TCF25, PVR, ALOX15, KPNA2, ATP9A, ADAMTS8, BAHD1, ZXDB, GPHN, PPFIA3, DZIP1, FAM110A, CMTM1, KCNQ3, PPIP5K1, NOP9, ARL17A, CSTF3, CALCOCO1, ASB6, SLC39A14, KIF21A, EPB41L4B, NGB, HSPA14, ZNF74, LHB, RAC3, AARD, KCNC1, SIN3B, MINAR1, GDE1, BRAP, NIPSNAP3B, KBTBD7, ARHGDIA, ANAPC7, SNN, DTWD1, ARMC6, SMARCA4, TNPO2, PDHX, ST8SIA5, TMEM132D, RSPO4, SNPH, HPRT1, RHBDL3, RPS6KA3, LOC122526780, ARCN1, PKD1, UTP4, KLHL35, HS3ST4, ASMTL, TM9SF4, RRAD, LSM14B, ARMCX2, AKAP5, SELENOV, ADCYAP1, ADAM12, INO80C, PTGES3L, CELF6, HSDL1, AGTPBP1, SNTG1, DYNLT3, SC5D, ZNF503, PJA1, SPIN3, NANP, CHRDL2, CBARP, YJEFN3, STXBP1, BOLA2, IPO5, NHSL2, PHF20, C10orf88, MORN4, AQP7, OTUB2, AKR1E2, DOK5, FLRT3, RNF112, TUBG2, RASL11A, ZNF667, NIPA2, SUSD1, FRAT2, CLPTM1, AACS, ALG12, CARM1, PTHLH, STRN4, PITPNM2, ZMYM3, KRT86, REPS2, GSG1, CCDC177, CSTF2, DENND6B, TOP1, ZNF653, ARMH4, NDEL1, KCNQ2, ATRNL1, PI4KA, NOMO3, NUP88, LRRC37A, DCLRE1A, TUBGCP2, TRAPPC2, CNTN5, ZSCAN29, EIF2S1, PLPPR2, PLD6, JPH3, TM6SF2, SCX, SEH1L, ELAVL2, ANO5, FTSJ1, DESI1
Column: elife-70779-fig8-data2.xlsx-Raw_enrichment_results-Unnamed_300
Caption: of the adjusted p-value of each term. See also Figure 8—source data 1 and **Figure 8—source data 2**  Enrichment results of the genes in the consensus module (colored ‘turquoise’)

Genes (351): DEGS2, CORO1C, FAHD1, SH2D3C, ABHD8, TADA2A, PKD1, SRPRA, SENP8, PPP1CA, CELF5, OTUB1, SERPIND1, ZNF597, TMEM223, ACR, TUSC1, ZNF839, ARHGEF25, MAP6, ARK2N, NF2, GFRA1, CBLN4, LRRC36, CCR10, EEF1A2, CABYR, MARK4, ZNF780B, KRT8, RBBP9, TUNAR, SLC8A3, INIP, BEX5, PTER, PARP6, FMNL1, EIF4ENIF1, ELFN2, YIPF2, TMEM132C, RUNDC1, EBP, ZNF14, AHNAK2, RRP7A, INTS5, ELAC2, ASS1, WARS1, MAFG, CDKL1, ZNF778, SLC39A6, TCF25, SERGEF, RTBDN, FAM168A, PRSS8, PLXDC1, RTN1, TTI1, PPP1R12C, CA11, CCDC91, DENR, VTI1A, SPAG4, SPIRE2, NALF2, GSK3A, WASF3, CCAR2, ZNF367, PXDNL, NUP88, SVIP, NTN4, PPP4R4, C16orf95, LIN7B, PRKCB, SPTB, CALML3, ZNF215, CELF4, CCNE1, PKP3, SEPTIN6, MZT1, TUBGCP4, CYP24A1, TAFA5, TTC39C, SPATA7, FASN, FBXL16, MCAT, FJX1, SGSH, TAL2, ARNT2, ZNF213, KIF21A, RAB35, FGF8, CYP2E1, TMEM74B, API5, ZNF521, SERP2, FOXD4, TUBGCP5, TFE3, ARHGAP36, ATXN7L3, R3HDM2, GRIN2B, PARP2, TRMT61A, SNPH, KCNMA1, TOM1, CBLN1, RUNDC3A, MBTPS2, ZSCAN1, EBF3, GPN3, ZSCAN18, NKRF, KIAA1549L, CD82, AMFR, RNF26, YJEFN3, ZNF772, ABCB9, CDIPT, EPB41L1, CACNB1, RAB6A, DYRK1B, SLC47A1, ASB8, TUBA8, ARHGEF9, FKBP1A, SV2B, MC1R, ACOT4, RAB3D, OPCML, TMED8, TP53I11, PIP4P1, JPH3, CHST15, CITED1, EPB41L3, NONO, CHRNA7, RRP12, BEX1, PSPC1, GALC, SRSF6, PABPC1L2A, GPR68, DDX21, DDX6, HECTD4, NPM3, PVALEF, RBP4, PDE1B, TRPC6, AQP3, ARHGDIA, GCH1, MAN1B1, GALNT9, ZSWIM9, PRNP, CDK5R1, KCNA5, SLC2A13, ACRV1, TOX4, ARSL, PISD, LANCL3, ECSIT, MEIS3, TEX29, SBNO1, PTPRT, GLRA2, SPTLC1, FLCN, SKOR1, CLP1, TOLLIP, GALR3, TSC22D3, ZNF541, ZFTA, PITPNM2, PYGB, EIF2S3, ALDOB, CTU2, PTPN3, CUX2, RAC3, CKMT1B, CACNG5, GRIK4, VSIG10L, ARIH1, DGKH, SCN2B, HACD1, MIEF1, INSYN2A, HSP90AA1, MARK2, MBTPS1, BAIAP2L2, FBH1, SCRT1, FUT1, ZNF335, MEI1, LRRC4B, MLST8, XKR7, BRMS1L, STK24, IL17RA, DAAM1, VPS35, NSF, NLK, PTPRA, NXPH3, REM2, ZNF821, GEMIN7, ADNP2, MYH10, MGAT3, TRUB1, MAGEE1, SACK1D, RIMBP2, ARSG, SBK1, GCHFR, PRPF19, C10orf95, MBOAT7, SLC25A23, NYNRIN, LIPG, MOSPD1, LRRC28, TMEM229B, DAPK1, ZNF843, CILP2, CES4A, SLC27A2, TIGD7, PPIP5K1, RSPO4, CPNE7, KRT23, SLC17A7, TPM1, TSGA10IP, RAI2, SLC25A42, PDHA1, SLC4A8, KLK5, RPAIN, HDHD2, PI4K2A, ARL17A, ZNF563, FAM216A, GAL3ST3, SYTL2, NHSL2, TSPAN7, FLT3, MAL2, NMT2, TVP23B, DTX1, RTF1, MAP1LC3A, CNNM1, PANX2, REXO5, EIF2S1, GLTPD2, CALY, IGLON5, ZNF470, NLGN2, NOL4, GALNT16, PLCXD1, PPP1R37, SORL1, TERF2, AMN1, NEU3, ADAD2, MTHFD1, TOR1A, ASGR1, SCARF2, MANSC1, RNF113A, SS18L1, TG, KCTD13, PLPPR1, OGFOD1, BCL2L10, EFNA2, RNF112, TXNDC11, CDR2, MAGEH1, EXT1, ZNF653, PI4KA, CCIN, CCDC3, AKAP10, TBC1D30, SLITRK1, CANT1, TRPC5, HS6ST3
Column: elife-70779-fig8-data2.xlsx-Raw_enrichment_results-Unnamed_301
Caption: of the adjusted p-value of each term. See also Figure 8—source data 1 and **Figure 8—source data 2**  Enrichment results of the genes in the consensus module (colored ‘turquoise’)

Genes (348): TMEM184B, ST6GALNAC6, NEUROD2, B4GALNT1, TSHZ3, SSTR2, TMEM132E, ATL1, TMEM191B, SPMIP5, TPBGL, KLHL13, SOCS7, ZSWIM9, TIMM29, RTL5, RBM23, LBHD1, DTX1, HSD11B2, ATP6AP2, CRB3, CEMIP, SCG5, FOXRED1, THUMPD1, UNC119B, ANKRD16, CELF4, RAB26, LRRC4C, CCDC88C, CTIF, EXOSC1, TOP1, BSPRY, OR1F1, CD27, CACNG3, LYSMD4, MFSD12, BICD1, ATRNL1, GRIN3A, DCLRE1A, GRIN1, C1GALT1C1, ZNF286A, SREBF2, CACNG1, LRRC36, FIBCD1, L3MBTL1, COG1, LRRC56, BAG5, GRIN2D, HS6ST2, CKMT1A, LZTS3, GIT2, SPATA7, MAFG, PITPNM2, RCVRN, RS1, DDX54, CEP126, LHB, MED6, HEATR3, SLC2A13, CSTF2, YBX2, ESYT1, EIF5AL1, TUNAR, PGP, WNT3, TTLL12, BRSK2, RUNDC3A, TP53BP1, TMTC1, FAM171A2, ZNF544, LIN7B, PNMA1, KCTD4, RHOV, C20orf203, OR2C1, MPZL3, LTK, CBX8, TMC2, SCAF1, H4C16, STMN3, NUP93, MAPK8IP2, HYLS1, ZC3H7A, TCEAL1, MYO5A, RAI1, GNE, ABCB9, NOL6, INO80C, CENPP, OPTN, CKMT1B, HSDL1, C2CD4C, FGF14, TMEM121B, GSS, SULT4A1, SPRN, ZNF521, CELF2, CPNE7, DDX55, TP53RK, KRT18, RUSF1, STS, LENG9, FAM171A1, OAT, ANKRD54, CNTNAP1, OPRK1, ASMTL, POLR1G, ZBTB25, TOM1, DLGAP4, GCAT, ZNF549, PLK5, SLC9A5, PAK3, TSPAN18, ARK2N, SPPL2C, SYP, CCDC184, TBC1D25, ELK3, ULK1, PSMD7, SLX4, CYTH2, LDAF1, SMARCA2, UBASH3B, VPS26B, GSKIP, MINK1, KCNIP2, CDT1, SLC35G1, MTFMT, ST8SIA2, HRH3, ALG12, DGAT2, OXGR1, SPINDOC, RTBDN, DOC2A, RASD2, VSIG10L, FARSA, SIX4, SAMD12, SAMD15, ME3, POLE, NPM3, VAT1, TMEM200C, CELF6, FKBP1A, ZNF441, C1QL3, STAM, RAE1, SLC7A1, ELAVL3, NOVA1, GINS1, REM2, EIF1AD, SNAP29, JAG2, TBC1D10C, TUBB3, ZDHHC5, SMIM17, DCT, RBBP7, SKA3, ZNF69, MAGEL2, PRDM12, UPF3B, SOX1, ZNF839, APC2, ACOT9, ACTN1, PARP6, TAF4B, SEC23A, SLC39A9, MTRFR, USP20, PACSIN2, GABPB1, AMER1, NKPD1, WDR74, CCN3, BIN3, PPME1, UPK2, PITPNM3, SNPH, ARG2, MARS1, MEIOB, SYCE1, FBXO31, PLAA, TTC9B, MEGF8, XK, SARM1, HSD17B12, RAB6A, CACNA1I, GLT1D1, SPATA2L, HAP1, PPP1R16B, PRSS36, FAM216A, AVPI1, SEPTIN6, CCDC157, CFAP61, GNG13, NAPA, SLC26A11, AMN, ATRX, CILP2, CSNK1D, TCERG1L, RPH3A, KCNJ12, SF3B2, CNTN1, SUPT16H, AKAP10, CREBL2, ACVR1B, RPAIN, ZNF615, ECPAS, SACK1G, LDHC, PISD, ST8SIA5, CACNB1, KLHDC4, ORC6, ZSCAN18, ST3GAL1, C19orf73, SEZ6L2, WIF1, MEAK7, PPP1R13B, CCDC34, TMEM132A, DOK5, SLC68A1, KLK10, SIRPA, BBS4, BEGAIN, GPX2, USP31, ADSL, RCOR2, THY1, HABP4, ARMCX5, ZNF582, SPOP, LGI1, JKAMP, SRSF6, PPP1R37, KLF5, PIP4P1, PRDM11, STIP1, RBM12, KIFBP, RAD23B, ITIH2, SLC39A4, SLC35G6, EXOSC6, PTPRE, MYADML2, CDS2, GOT1, TM6SF2, RNF20, SPIN3, PABPC1L2B, SLC9A6, GPR12, TCF25, PI4KA, SH3KBP1, WDR25, TAB3, TDP1, SULT1A2, ZMYM3, KLK7, CDK20, MYO5B, PSMC4, AKAP11, TUB, FBXO3, WDHD1, PPTC7, DDA1, VSTM2B
Column: elife-70779-fig8-data2.xlsx-Raw_enrichment_results-Unnamed_302
Caption: of the adjusted p-value of each term. See also Figure 8—source data 1 and **Figure 8—source data 2**  Enrichment results of the genes in the consensus module (colored ‘turquoise’)

Genes (345): LANCL3, POLR2A, WDR13, ARL17A, PPTC7, ACLY, RTN1, PSMD12, CBFA2T3, YEATS4, KIFC2, TBC1D31, TMEM255A, ARHGAP36, TCF20, RPRML, NDN, C19orf12, MEX3B, ZNF610, HSD11B2, API5, IL34, DNAJC25, P2RX6, ZNF845, STRN3, NAALAD2, TLCD3B, RSL1D1, RIC8A, SULT4A1, LMNTD2, DUSP8, SHROOM2, NKPD1, LIPG, ZNF835, ARSL, ZNF263, CASK, ARK2C, KLHL35, RIT2, ZNF618, ENOX1, ABITRAM, GFRA1, STRC, ZNF132, GPR19, TNFSF9, PABPC1L2B, TMOD1, GDAP1L1, DYNLT3, TDRD9, MTRFR, FGF9, DENND5B, CD82, ACTR1A, DNMT3B, SIRPA, PPP2R2D, TP53I11, ABCA3, PUS1, EEF2K, PHF20, RAB15, ZNF541, PIP5KL1, DDX54, TAMALIN, ZNF93, VWCE, PLEKHD1, CNFN, PGK1, ZNF287, POLR1E, NOS2, CDT1, GRIN2D, PNPLA5, SPPL3, MARK2, PTPRT, VAPB, LRRC36, DNAJA1, PABPC1L2A, SPIN1, XIAP, LRRK2, DMXL2, TM2D3, MINDY3, EIF3L, SHC2, FAM117A, DLK1, AGAP2, NAPB, UBL3, SNAP29, UBE2L3, USP22, SIAH3, GLCE, WDR76, ZNF780B, NUDT14, TLL2, HK1, KCNJ14, PPFIA3, HSPA12A, YWHAH, FBH1, MSL1, ALKBH1, AKAP5, P4HA3, NOTUM, ZNF878, FAM174B, PLPP7, PRMT5, LDAF1, DZIP1, ATP6V1H, GRIK4, ARMCX5, ARL2BP, MMP24OS, DTX1, RAP2A, PLK5, ZNF410, IGLON5, CAMTA2, CDH2, EFNB2, LDOC1, DEF8, STS, ADSL, JHY, KCTD13, EIF5, CBX4, KIF5A, DGCR6, MC1R, KLK10, PPHLN1, CYP2E1, ZFP91, EXOSC2, ANAPC7, LMTK3, CHUK, ZNF653, CELF6, KCTD1, RITA1, MAGEE2, GAS7, KRABD5, FANCA, LASP1, GPRASP1, RPGRIP1L, GPR107, AMN, CUX2, PDCD7, KIRREL3, PPP1R3F, SPTY2D1, PTGIS, FOSB, PBX4, NOP56, KANSL2, ZNF219, SPRYD3, TNPO2, CHRNA4, DCC, KCNIP2, GALNT16, UNC13A, METTL15, PRMT1, MCHR1, SYT13, ZFYVE27, CALR, HACD1, ZNF830, RDH13, SLC47A1, IFFO1, PKP2, RAB9B, CAPRIN1, SHANK3, PPME1, ZNF174, KCNA4, NONO, PRSS3, USP12, MYZAP, PJA1, CCNE1, FKBP1A, PGBD4, FBXO34, NPTX1, RIC3, SLC7A8, ABHD12B, SORD, ZNF416, TTC9, WNT11, DDRGK1, STAC2, ARMH3, HDIP1, UCHL3, OTUB1, ZFP28, RNF208, TMEM25, CORO7, GLB1L3, WDR44, FOXK2, GRIN3A, SKIDA1, PACS1, NACC1, CHGA, CBLN4, RTN3, H2AJ, PGAM5, DCUN1D2, SMARCA4, TCERG1L, ANKRD27, PITPNM3, GID4, MLST8, NANP, HCN4, ARIH1, SULT1A1, MAP7D2, KCNJ4, VLDLR, KIAA0513, SLC37A4, NBR1, SYNGR3, NDRG3, VAT1, PIP5K1C, ZFAT, SLC5A2, ARHGAP28, SACK1D, RASD2, EARS2, RDH11, MOV10L1, ADAD2, MAL2, HTR2C, HIPK4, RPAP1, CRTAM, ATP6V0D1, CDC50B, LIN7B, JPH3, GSKIP, SLC39A6, CDK17, ZNF324, TRAPPC6B, CACNA1H, ANKRD52, SEC14L6, MEIOC, RBFOX2, EIF2S3, PPP1R13B, ATRNL1, CST6, DDX25, RIMBP2, CDKL5, KCNK4, VRK1, KLF16, SBNO1, CALM1, SLC16A8, GPC3, ZKSCAN2, SMC2, RAB40B, FITM2, ABRAXAS2, ZC4H2, UPF2, TMEM191B, VPS18, NEURL4, PITPNM1, HSPA14, EGR3, WNK2, MMS19, COG1, HDHD2, ANXA11, DNAJC5, CELF2, TTLL1, GRIA3, PLCB1, BSCL2, GLG1, EXOC3L2, PSMC1, PDGFD, KIAA0753, RAB37
Column: elife-70779-fig8-data2.xlsx-Raw_enrichment_results-Unnamed_303
Caption: of the adjusted p-value of each term. See also Figure 8—source data 1 and **Figure 8—source data 2**  Enrichment results of the genes in the consensus module (colored ‘turquoise’)

Genes (353): TAB3, ZNF563, CCDC86, LMTK3, BAIAP2, IGFBP6, RPS6KA3, TACR2, RAB40B, DYM, ENTPD6, NUDT10, MBD2, DRG2, GRIA3, CCDC144A, KAT7, PCSK1N, CHAMP1, PPP2R1A, RAB9B, AACS, FLRT1, NHSL2, PDYN, LMO7, TSHZ3, TDRD9, TSPAN7, TTC7B, CELF4, KHDRBS3, NETO2, CARMIL2, KCNJ1, HSPA8, CPT1C, CYSRT1, CUX2, LASP1NB, CCDC177, VSTM5, PHLDB3, P4HA3, DPYSL4, ARSF, NALF1, RCN1, KIF12, GDPD5, RHOBTB2, ZNF778, SYCE1, GOLGA7B, SLC35F4, CDON, ZNF134, STAM, TTPAL, ZNF682, CS, TMEM191C, ZNRF1, PANX2, GNRH2, KIF23, DMWD, KCNJ4, GALNT9, PIP4K2C, UBE2R2, FTO, VSTM2B, ACTN1, ZFR2, ASPG, SHROOM2, SENP3, TMEM229B, DUOX2, PPP1R12C, SPTB, TBCD, SMIM17, PPP1R16A, ST8SIA5, SIRT3, LMO1, KCNV2, POLR3E, GNG10, FAM161B, KIF21A, GVQW3, SEL1L, KCNA4, ACY3, RASSF7, MOAP1, MYRFL, KATNAL1, STK24, GDAP1L1, GNAS, TMEM245, EIF1AX, PTER, RTBDN, NMT2, ZNF597, VAC14, C12orf43, PTPRM, NACC1, NALF2, TUBB3, TSPAN18, LOC122526780, NIPSNAP3B, HYOU1, ZNF441, SLC12A6, MMP17, PTPN5, CHM, EFL1, RUSF1, RAC3, PABPC1L2B, GAREM1, NECAB3, SLC35C1, PEG3, DOC2B, TNK1, CDKN1B, DSN1, UBFD1, SPRING1, CX3CL1, HSP90AA1, SLC38A6, SIRPA, ZFTA, SACS, RANGAP1, SLC17A7, SNRPN, DDX55, KCNMB4, OR2C1, DGCR6, BTBD6, CALM1, ADAM11, DUSP3, TDRD12, RITA1, CDH2, LRRC49, SORD, DCAF12L2, KIAA0753, NDRG3, PIANP, ARHGAP36, PDZD8, HRK, SBNO1, GRIA4, DBP, COX10, FADS6, CASKIN1, JOSD1, SNAP25, SERP2, DGCR2, HSD11B2, SLC22A17, BBS4, RASL11A, RPH3A, PTF1A, HTR2A, AP1G2, CWF19L1, AP4S1, GSPT1, SLC7A8, PDHX, KLC2, KLF16, SPTBN4, ZBTB45, MAPK3, PGAP3, GNG3, IGLON5, HPS6, PPP2R2D, CNTN1, HCN2, SCAF1, LBHD2, SYT4, AFF2, HSPA12A, MAP3K9, FBXO10, MCAT, HPRT1, NCS1, ZSWIM9, PRDM11, GPRASP2, NPTN, MPP3, SYN3, ZNF267, PACSIN2, ALDH1A2, KCNJ12, HS3ST4, CAMSAP3, ZNF385C, PABPC1L2A, P2RX6, SEC61A2, GAL3ST3, MORN4, NOS2, MARCHF9, CTSD, CACNA1A, ASMTL, PDHA1, SUPT16H, RTL1, MYADM, YPEL1, SLC39A9, RADX, RBFOX2, GFOD2, TPSB2, NR4A1, RAPGEFL1, LYSMD2, CSTF2, MTHFD1, SPIRE2, CKMT1A, PRICKLE1, KCNQ2, KLHL13, HCCS, UPF2, ZNF780A, AMN1, ATP6V0D1, SCARB1, XK, HACD3, TMEM62, CELF2, SMC2, C19orf73, TMEM97, CRYM, CHAC1, ARSG, MYO5B, ZCCHC12, GFRA1, RERG, TM9SF3, SLC25A25, APAF1, FIBCD1, AURKA, POMT1, GSE1, SGSH, ZFP3, TOP1, SPAG4, POLR2C, PDK3, SC5D, XKR4, PGM2L1, MGRN1, LRRC28, ZNF324B, KLHDC4, PTPRA, TRIM9, ADAM12, ZNF845, RAB37, MCTS2, ATRN, CSNK1G2, MAP1S, CATSPERZ, PGP, ARCN1, BLOC1S3, JHY, ANKLE2, UNC119, TMEM65, CDHR1, EIF3C, HS6ST3, ARIH1, PGAP6, RAB3D, MAGEE1, SHC3, CCN3, NLK, RCOR2, CYTH2, NCBP1, B3GAT1, ERCC2, TRMT61A, DBNDD1, FBXO33, KPNB1, SFXN2, CCNF, NSF, CD82, ZNF512B, NAP1L2, SAMM50, BCL11B, LRRC10B, CACNB3, FOXRED2, LIG3, SPATA2, FAM120A, AR, STK26, B4GALT6, AQP3, USP10, YWHAH, SLC9A7
Column: elife-70779-fig8-data2.xlsx-Raw_enrichment_results-Unnamed_304
Caption: of the adjusted p-value of each term. See also Figure 8—source data 1 and **Figure 8—source data 2**  Enrichment results of the genes in the consensus module (colored ‘turquoise’)

Genes (352): FRMPD3, TTLL12, RBM12, KIAA0513, MAP2K1, SF3B2, CTCF, PRKCG, MBD1, ITFG1, ISM1, FBXW8, PJA1, BLTP3B, MC1R, PKIG, CTU2, KCNK15, PLD6, CLMP, PANX1, SYT7, BAG5, CPT1C, BTBD2, CCDC88C, TTLL1, THNSL1, LOC122526780, TBCD, PTMS, HSP90AA1, LRRC49, XIAP, SEPTIN6, DOC2B, ZNF772, SPINDOC, B4GALT6, STK35, RAD23B, CAPN5, ZFP1, SPMIP5, PSMD13, MIEF2, DUOX2, ZNF468, FJX1, IFT38, ASXL3, CPNE7, TAB3, NHSL2, RNF34, FKBP11, FAM171A1, ATP6V0C, C16orf95, UGCG, STIP1, NUDT15, UBE2I, OXGR1, SHBG, STK26, LYSMD4, PLPP7, SUCLA2, MBTPS2, GAREM1, DNAL4, JPH4, PRR36, RTL6, NRSN2, TOMM5, TCP11L1, ASMT, SLC35G6, ZNF839, CACNB1, QTGAL, LTBP4, IQSEC3, HSPA8, CDR2, MYO5B, TMEM132B, MAP7D2, ABCD2, POLR1G, C1QL3, PPRC1, NUDT11, ZNF878, CD276, CNKSR2, DTX1, TMEM97, COQ6, TMEM132A, DUS1L, ZNF154, ZBTB7A, PI4K2A, LIAT1, CITED1, DACT1, ZNF575, ATF5, VPS11, GLYR1, POLE, CACNB2, LRFN5, PARVB, DDX6, VSIG10L, TCF25, SCAF1, ANKRD27, IDS, STS, TUBGCP4, CSTF1, GALNT16, STK32C, SYT5, DEF8, GNPNAT1, ZNF689, PARD6A, RGS6, CACUL1, CCNE1, LMTK3, NANS, TBKBP1, BRAP, CTIF, LIG4, CYP27B1, MAP6, EDC4, OCRL, PPFIA3, CPEB1, CCSER2, FOXRED2, MSL3, EVL, ARL14EP, DDX55, EFTUD2, SSTR3, CHIC1, L3MBTL1, FAM135B, RAD51D, AP1G2, PYGB, POLR3E, MTHFD1, PVALEF, TNPO2, MSANTD4, SLC26A11, FAM241B, ATRX, TMOD2, FLRT2, PSPC1, DSN1, CRIP2, AKAP6, RAPGEF1, PRPS2, OTUB1, MAST1, ALDOC, SLIT1, CNNM1, DGCR2, TEF, SSTR2, HS6ST2, CHP1, AVP, SIRT3, TSPAN18, PTGES2, KRABD5, PGM2L1, DEAF1, ADISSP, NEDD4L, COL27A1, WNT3, ARMCX5, KDM8, DLG4, HMCN2, CKS2, WIPF2, DOK4, SLC35A2, PLEKHD1, RAB12, ARG2, CHP2, PLBD2, CALCOCO1, IER2, RORA, EDN3, PCDH19, BRI3BP, ASPG, FLT3, PTPRR, MYADM, FASN, UBE2L5, TRIM66, PLEKHA5, HS3ST3B1, RPS6KA5, RPUSD4, PABPC1L2A, PPP1R3E, RFPL2, PLPPR2, PUS7L, UBOX5, CARMIL2, HEXIM1, TYW2, KRT8, JOSD1, POLD3, SDR16C5, ZCCHC18, SHF, FADS6, ZBTB25, PEG3, CDC123, GPRASP3, CYP46A1, DPYSL4, CA11, UBR7, SPHK2, TMEM179, ARK2N, TBC1D31, TAL2, TTC9C, CRY2, PGP, KCNN1, RNFT2, RASD2, CHMP7, TM9SF2, ZC3H7B, CPAP, FGF22, NUDT21, GRIN2D, ULK1, BCAS4, PHLDA2, VMA12, BOLA2, ZNF66, UBASH3B, REM2, ATRN, ZNF174, BICD1, SARM1, ZNF48, SP6, LPCAT4, RNPS1, TUBB4B, GAL, EIF5, PSMD3, MAPK1, SNURF, WDR76, CNIH2, KIF3B, UPF2, ATXN7L3B, AS3MT, LANCL3, THAP10, SERINC3, UBAP2, CDK16, PITPNM3, SLC32A1, SAMD10, PALM3, MRTFB, MIP, CSNK1G2, SLC33A2, TP53TG3D, ZNF821, TTC5, MYCBP2, GNB1L, RTL8C, FRRS1L, HCN4, NOL6, MAP3K10, PPP6R2, ESRRA, ARMC7, UBE2L3, CCDC92, KCNH4, MPP2, B4GALNT1, TP53I11, ITGA3, ZDHHC13, FAAP24, INSYN2A, EEF1A2, PRICKLE1, SEC61A2, H4C16, GPHN, CASK, ADAM21, PDZD7, ZNF169, SLC1A1, MAP1LC3A, SLC35C1, DYNLT3, MYPOP, ZCCHC3, RAB40C, SLC16A2
Column: elife-70779-fig8-data2.xlsx-Raw_enrichment_results-Unnamed_305
Caption: of the adjusted p-value of each term. See also Figure 8—source data 1 and **Figure 8—source data 2**  Enrichment results of the genes in the consensus module (colored ‘turquoise’)

Genes (345): ZNF286A, FAM222B, PAK1, RAP2A, QTGAL, AIFM2, KCNK4, ENDOV, TMEM117, TP53TG3D, SLC30A4, TASP1, NUP50, DNAJC24, EIF2S1, ZNF563, CYTH2, TRIB3, MAPK8IP1, PTPRE, SKA3, CSTF3, ANKRD24, ENTPD4, CLTCL1, FBXW8, DNAL4, H2AJ, XRCC1, OTUD5, VPS35, AP3B2, GJD2, KCNK9, CMAS, ATP8A2, ZNF772, NUDT15, XK, SLC17A7, KRT17, VAT1L, ZSWIM4, ADCYAP1, TTC9B, RAE1, TESC, PRKCG, PKIG, GPR162, BLCAP, ACTR5, SNCG, IL13RA2, RTL10, SLC2A13, RSPH14, RALBP1, GALC, FASN, PSMD13, POMT1, SNAPC2, TESMIN, PHF20, CLCN4, ARF3, TEF, DBP, IRS2, LARGE1, USP11, MED6, COG1, SULT4A1, NUMBL, PGAM5, CHRDL2, DPAGT1, G6PC3, EPS8L2, FBXL19, HS3ST2, TUBB3, NSMF, SKA1, KCNC3, ADISSP, RPRML, LEO1, YBX2, JPH4, CBX5, AP5S1, TMC2, RPS6KA4, MED31, CSNK1D, ZNF671, MTUS2, DESI1, HACD1, PLPP6, RBM23, PDPK1, FRMPD4, CTXN2, NPTN, PRKACA, SYNDIG1L, CARMIL3, AVPI1, ST8SIA5, SRPRA, CARS1, PRSS3, TMEM65, JHY, DNMT3B, INSYN1, HRK, OPA3, SAMD14, RNPS1, DCAF4, AP2A1, JKAMP, KATNB1, LANCL3, DGAT2, LRRC4C, SHROOM2, PUS7L, UBAP1, PHKB, PPP1R13B, STK32C, MINDY3, RNF139, YWHAB, NEXMIF, ABITRAM, NOL4, HSPA12A, TRAPPC2, SBF1, FRMPD1, SKIDA1, LRRC56, UPK2, TSC22D3, FLCN, TRIM69, BAIAP3, EML1, NLE1, SLX4, MMP15, PARP6, ZIK1, TM2D3, MARK2, DAGLA, SLC39A9, CLMP, PARN, ELOVL3, ZNF430, KCNK15, GPR68, TNFRSF11A, TRHDE, VWCE, CA12, ZBTB25, DDX54, NPTXR, BRSK1, MAPK1, KDM2B, WDR74, SPRYD4, PARP2, PABPC1L2B, PACS1, ALOXE3, RTL6, PWWP2B, SLC22A17, GPC3, PRKCB, FMNL1, ASXL3, GOT1, RDH11, STMN3, RAPGEFL1, NALF2, RTL5, TPX2, FNDC3A, CNNM2, ATP6AP2, IPO7, PCCA, OGFOD1, IFT38, UBOX5, CTIF, TEDC1, PUS1, TSHZ3, SRP54, GSE1, UPF3B, TP53AIP1, ADNP, FLRT1, AKAP5, SARM1, ZNF845, GRAMD1B, RAD23B, EPB41L4B, CHGA, ACOT9, CBX7, METTL1, SFXN3, TTPAL, FSCN2, LSM12, SLC16A2, GPR83, CARMIL2, CCDC177, CORO2A, NFE2L1, MBD1, CRY2, EIF3A, PSMD7, DYM, NELL1, CDT1, OPRL1, GGT7, DEGS2, NAGPA, PLA2G15, B4GAT1, TMEM132C, RAB9B, TP53I11, RPS6KA3, CACNG2, GCAT, CFAP119, TRAF3, DIRAS2, CAMK1D, CEP170B, WDR24, CD99L2, SETX, TMEM179, PRMT1, GSPT2, STAC2, HECTD4, ELAVL3, GSG1L, DNM1, AP3D1, NOLC1, SPATA2L, PGK1, KCNC2, GPR158, CDR2, TENM1, ATP6V1G1, SULT2B1, POLR2A, SUSD1, AAGAB, ACTR6, FASTKD5, SMIM10L2B, DHDH, SLC7A6, KCTD2, ACBD4, NOVA2, AGAP2, CSTF2, LRRC14, SULT1A4, BEX1, ASS1, YARS2, MDGA2, RAD23A, YPEL1, PRDM11, PALM, POLD3, GABRB3, BAG5, TDRD12, ERC1, OBI1, HSPH1, GFOD2, BMP4, FARSA, WDR88, RTN2, MLX, MAPRE2, KRT18, SEC61A2, FBXO31, MCAT, THAP10, RTF1, UNC79, LSM14B, FRAT1, CDC123, VPS53, HAS1, TP53BP1, CACNG8, SACK1G, JPT1, HPRT1, PENK, ABCA3, SLC9A7, DEF8, MAST3, KBTBD3, SMARCA1, ERCC6L2
Column: elife-70779-fig8-data2.xlsx-Raw_enrichment_results-Unnamed_306
Caption: of the adjusted p-value of each term. See also Figure 8—source data 1 and **Figure 8—source data 2**  Enrichment results of the genes in the consensus module (colored ‘turquoise’)

Genes (351): EPB41L3, MAP3K9, NRXN2, ZNF367, FBXO3, MBTPS2, CSNK1D, MAGEE2, ARHGDIA, SLC7A1, ZMYM3, CFAP20, ANKRD27, PRMT7, CDIN1, STIP1, NECAB3, HDAC5, FBXL19, DOC2B, CTXN2, CTR9, CLCN4, UNKL, ACOT4, FLYWCH1, PNPLA7, SQLE, LTBP2, WNT5B, MOCS3, FOXRED1, ARVCF, QPCTL, EGLN2, PDK3, PLPPR3, USP31, WDR44, TM9SF4, ALG12, GNRH2, FUT1, PTER, NPEPPS, GATD1, PTPN3, CHRM1, BRI3BP, PWWP2B, STX1B, PABPC1L2A, ZNF653, PALM3, HROB, CD276, GARIN5A, CBX6, CENPV, SS18L1, ST8SIA1, LINGO3, TDRD9, CSNK2A1, STK24, TMEM268, ANKLE2, RAPGEF1, ASB2, MACROD2, ZNF778, TMEM245, FSD1, JPH4, LMNTD2, ATXN7L3B, EARS2, TMEM229B, PIWIL4, LZTS3, GSG1L, MAGEE1, CATSPERZ, MSL1, PABIR2, VAPA, GGA3, RNF139, GNPTAB, EIF2S3, NNAT, TIMM8A, FLOT2, TRAPPC9, SORD, ATP23, TEDC2, TEX29, PIK3R2, RERG, CPT1C, MAP2K5, STIM1, GAD2, TMX3, ARL2BP, TTLL12, CACNG7, STAM, RASL10B, ARID3C, MBD1, ANO5, FBXW8, AHNAK2, RITA1, CITED1, LMTK3, FGF14, VAMP2, DYNLT3, ZSCAN18, NSDHL, ITPKA, RNF113A, INSM2, ZFYVE27, TCF25, IL11, PPP1R9B, KCNH4, RAB9B, GNG7, TPBGL, FBXW9, STOML1, MAPK8IP1, ZNF41, CALM1, ABITRAM, NPIPB12, EVL, CAMK1D, TNFRSF13C, LRP3, GRAMD1B, RPS6KA6, B3GLCT, PHOSPHO1, GLT1D1, NDN, C17orf100, DBNDD1, SERINC3, ZNF473, EPB41L1, CCNP, COMMD3, FNDC3A, DTX1, ENTREP2, KPNA3, LRRC20, ABCA3, TMEM117, PDZD8, SPTLC1, PDCD11, PPP1R16B, NPTXR, PKP3, MAPRE2, SLC39A6, PLEKHD1, PGAP6, ZNF416, CHUK, ALG1, SLC8A3, C2CD2L, GLG1, GABBR2, SHANK3, CORO7, UBE2Z, WIPF2, GRIPAP1, RNF6, IGHMBP2, PPM1F, KCNK15, SCARB1, HDIP1, MYPOP, FBXL16, WARS1, FBXO31, PNMA8A, PSD, LRRK2, PRDM12, LIN7B, SPTB, CHRDL2, RETREG3, DZIP1, SLC9A6, NEXMIF, CDYL2, PKP2, LYPD5, EXOSC3, PPP2R1A, AKAIN1, SLC7A6, SLC29A2, AASDHPPT, KAZALD1, NOMO1, OCRL, KLLN, SKA1, RCOR2, SYT13, FGF9, HDHD2, LOC102724594, SPHK2, CASK, PVALB, GOLGA2, CDC123, CDK16, TRAP1, HCCS, ADAMTS13, AMN, PTPRA, API5, FMNL1, INPP5A, FOXK2, NEFM, SCAF1, ARMC7, TESC, ORC6, NOL4, MYO5B, MAPK1, PIGT, FEN1, HPRT1, SLC37A4, ANKRD54, BCL2L10, PANK2, UNC119, RCN1, RAB22A, GNAZ, ELOVL3, EBF3, LRRC10B, NACC1, JPH3, RAB37, MBOAT7, CAPS2, P3H3, AQP11, THAP11, HERC1, RHOF, NELL2, CKMT1B, GLS2, DUT, CPNE6, UBE2R2, MMP15, MED9, SEPTIN5, GSS, NR2E3, NUP50, RTN1, SBK1, ZNF530, ZCCHC18, BTBD1, FRAT2, CTXN1, AP1S2, GALNT9, RIMS4, FASTKD5, NEURL4, KLC2, CDH24, WNT10B, TRAPPC2, MIEF1, DNAAF2, DGKZ, RNF112, PDE1B, CSDC2, FBXO21, ELFN2, WNT11, VSTM2B, ACTN1, NPTX1, CCDC3, CCDC88C, RAD23A, PRDM10, SPRYD3, PARD6A, GRK5, ZNF512B, CEP170B, PNPLA3, DCC, DEF8, LONP2, FXYD7, AKAP5, MARCHF9, CELF6, PRDM11, INIP, SUPT16H, FAAP24, SMARCA1, FANCA, HSPA8, SENP3, FOXD4, BPNT2, GEMIN4, MOAP1, PRKCG, NRGN, ADGRL1, FAM156A, CRHR1, PAK3, SLC35F4, CD274
Column: elife-70779-fig8-data2.xlsx-Raw_enrichment_results-Unnamed_307
Caption: of the adjusted p-value of each term. See also Figure 8—source data 1 and **Figure 8—source data 2**  Enrichment results of the genes in the consensus module (colored ‘turquoise’)

Paper: PMC9005191 (part 34 of 167)
